Gene lists read by software from the paper's tables and supplementary files (Rummagene). Names were converted to human gene symbols, whatever the organism studied; row order is not kept.

Genes (13): APPL1, BLK, CEL, GCK, HNF1A, HNF1B, HNF4A, INS, KCNJ11, KLF11, NEUROD1, PAX4, PDX1
Column: 13300_2020_Article_864.nxml--MODY_type
Caption: macrosomia and neonatal hypoglycemia in subtype HNF4A–MODY or renal cysts in subtype HNF1B-MODY (Table **2**)  Maturity-onset diabetes of the young subtypes, tissue distribution, and extra-pancreatic featuresMODY1MODY2MODY3MODY4MODY5MODY6MODY7MODY8MODY9MODY10MODY11MODY12MODY13MODY14

Paper: PMC7376807
